Paper: PMC11883376
Source: Rummagene, which extracts columns of genes from supplementary tables. Genes are given as human symbols even where the study used another organism, and not in the table's order.

Column: main.nxml-Table_1-Name
Genes (10): ARID2, EZH2, SMARCA4, ETNK1, KDM3A, CREB1, NOTCH1, BICRA, FOS, CASP3

Column: mmc1.xlsx-Sheet1-Gene_Symbol
Genes (700): ZNF746, CASTOR2, PEDS1-UBE2V1, ITGA3, IPO8, GDE1, PURA, NETO2, KDM3A, RAP1B, BTBD3, NDST3, ABCC5, LGI2, PTCH1, OBI1, SIX4, SV2C, BCL2L11, ZFHX4, LRRC1, LZIC, ATP5F1B, ATXN1, CBLL1, HGF, ATAD2B, KCNH7, GCLC, CDKL5, OPN3, TFB2M, CSRP2, FYRD1, RORA, ERBB4, CCNJ, LRP2, PBX3, CPEB2, NPNT, NOTCH1, STAG2, CDH11, TAB3, TFAP4, ERBIN, ZNF33A, SPATA2, RALGPS2, TNKS2, ADAMTS17, CUL3, ZFP36L2, RNF111, ASAP1, PDE4A, TNPO1, RFX4, CD86, PPFIA4, PHTF2, PIK3C2B, ZFAND4, SLC19A2, CADM1, SLAIN2, CAV2, GPR26, SYNCRIP, TLK2, PDE4D, DCAF5, KLF3, MIGA1, UBN2, CEP63, HMX2, UGGT1, LCOR, NDFIP1, TAGAP, CEP97, E2F8, FANCM, MAB21L3, GID4, ING3, MTCL1, ZFHX3, PAPOLG, ATRX, JAKMIP2, PARVA, LDAF1, ETV5, PCK1, SCN2A, TCF4, ZNF385B, BMAL2, SCN8A, PCDHB14, MEF2A, UBE2F, SNN, KIF5B, ZNF148, FAM3C, HIPK3, JCAD, CFHR2, PAFAH1B1, KPNB1, TENM3, DISC1, RRM1, RAMAC, CAV3, ANKRD44, TRPC4, PLXNA2, TBC1D12, DLG5, KTI12, STIM2, MAD2L1, ARAP2, ZMAT3, STRN3, ZNF618, SENP6, MMP15, RYR3, KCNB2, NEMP2, MLEC, DKK1, MAK, CPEB1, LRRN1, BICD2, UBE2D1, ADRB1, PRKAA1, PROSER1, CREBRF, UTS2B, USP9X, MYRIP, ADAMTS5, BICC1, POU4F2, PACRG, BEAN1, CACNA1D, DHX33, CASP3, ADAMTSL3, MAP3K13, SULT4A1, TMEM231, POGZ, ZNF749, SOCS5, DCAF7, DIP2C, CSNK1G3, SMARCA4, PRKCE, FKTN, ADAMTS3, SACM1L, KDM3B, ZSWIM6, ERO1A, CPEB3, MBNL1, JAK2, BCL9L, SMARCA2, ZBTB41, MARK1, RAPH1, BNIP2, PHF3, MAML3, SCN1A, TOGARAM1, MYCN, SLC39A10, SUB1, ELOC, RNF38, EIF5A2, SLC4A4, MPHOSPH9, ZDHHC20, DENR, PPP2R2A, PRP4K, ZEB1, THAP1, CHAC2, SEL1L, UBE2D2, GABRB2, DYNLRB1, GNB1, SOWAHA, CDYL, RASD2, RARB, RCN2, TMEM201, MAPK6, ZNF260, ZC3H7A, CARNMT1, SH2B3, PTBP3, PROK2, NEK7, TMEM65, MBNL2, TJP1, FBN2, NR1D2, BTLA, FZD4, PURG, ADAMTS10, DIPK2A, TMEM132D, ARHGEF3, SHISA6, ANKRD50, FBXO30, RIN2, ABHD17C, AP3S1, IL13, ZNF367, UCK2, AP1G1, KDM6B, TOP1, CAMTA1, KDM5A, SEC24A, GJA1, PCDH20, CDK8, PALM2AKAP2, TSPAN12, USP38, TIA1, KBTBD8, DRP2, KIAA1586, HIVEP3, BRIP1, JDP2, DEGS1, ANXA10, EFNA5, FLRT2, FEM1C, EPHA5, EED, ZNF570, SELENOI, PYGO1, DYRK2, ZNF704, ARID1A, TAL1, CEP350, AFDN, UBR3, RAB5A, MEIS2, STARD8, GAB1, MGAT5, FLRT3, PNRC1, TGFBR3, AGAP1, CTTNBP2, NAA30, SLC30A7, C9orf72, CIRSR, EXOC5, CYB561D2, PPFIA2, ZFAND3, FAM114A1, PPM1A, FA2H, FOXN2, HNRNPF, ZNF827, ANKRD28, ST7, GPR85, EBF1, PCDH8, COL10A1, SLC1A1, FRYL, POMP, PURB, NACA, RAC1, NFE2L2, ENY2, LRRFIP2, BBS7, IGIP, EVI5, LRATD1, KCNN3, MTOR, COTL1, DGKI, N4BP2, DSC1, ZCCHC2, SPRED1, CCNT2, NLK, MITF, ZNF549, CD163, BEND4, CTDSPL, UBR7, MSX1, C1orf52, SMARCD1, EPN2, ETNK1, AGGF1, ABHD17B, HAPSTR1, NEUROD1, CAPS2, H2AZ2, DIP2B, PIEZO1, WWTR1, SELENOT, ASCC3, REV3L, DPY19L2, HVCN1, C17orf75, AKT3, CILK1, RUNX1, MSI2, PRKD3, IFFO2, IMPA1, SGK3, KL, APLP2, MAGI1, NACC2, LRCH2, FUT9, VCPKMT, SMN1, CADM2, CTDSPL2, NPTX1, SYNGAP1, AEBP2, HYCC2, TRAPPC8, PIKFYVE, CMIP, CCDC88A, MPPE1, NAA15, MRTFB, TMF1, GCLM, STMN1, ICMT, ZNF557, CEBPA, AGA, KCTD12, MORC3, CACNB2, DLGAP3, TIMM17A, ANKRD17, DDIT4, TDG, TBC1D9, CCDC68, PBRM1, GABPB1, NACC1, UNC79, KIF3A, PPP1R2, PPARGC1B, KCNJ6, SMN2, PABIR3, FZD6, HTRA3, ZBED4, C10orf88, TIAM2, SETD5, SGPP2, CCSER1, DIXDC1, CXXC4, MGAT4A, B3GALNT2, LRAT, ATP2B2, ANKS1A, HELZ, PLD1, AXIN2, ARHGAP17, ENPP2, EZH2, MFSD6, TEX2, DSTYK, RAB27A, CERS2, TRERF1, SMARCA5, FOS, GLIPR1L1, ZBTB18, RASGRP3, TRIM24, ZNF532, DCBLD2, RAB4A, RANBP9, SLC25A3, PKD2, MEX3B, ASPN, RFPL4B, MED20, SMARCA1, KLHDC1, CTNND2, GFRA1, TRIB1, NSD1, NAA25, BRPF1, PHACTR2, SEMA3G, RAB15, GALNT1, PLCB1, FBXW7, REL, TSPAN5, FGA, BBX, LCORL, ZBTB21, SINHCAF, EML1, RAB39B, TM9SF3, NR6A1, GNAQ, HDHD5, KDM7A, SMAP1, TENT5A, KAT6B, TCIM, CDH5, LIN54, BEGAIN, NRCAM, ZMYM2, PTPRK, STAR, IL1R1, PPTC7, RIC1, ZFX, ROBO2, MAP3K21, UBE2A, SLC12A2, ZIC1, STAMBP, MTX3, BACH2, AFAP1, CEBPZOS, NANOS1, VKORC1L1, PLPP3, PPFIA1, NUDT11, KIF2A, DR1, METAP1, FGFR3, HSD11B2, UBE2V1, TMSB4Y, BNC2, NID2, IL16, TULP4, ZNF510, MTSS2, UHMK1, CLDN11, SSH1, DDX3X, DENND1B, ARID5B, OTUD3, DUSP1, PI15, MORN4, RXRB, GET4, ARHGEF10, ZNF24, TGFBR1, STK38L, FAR1, APP, AKAP19, SH3PXD2A, HDGFL3, TNFSF11, PRR11, TGIF2, AMER2, GRAMD4, HEG1, FBXL3, CBFA2T2, EMP2, INO80D, BCL9, RAB3GAP2, PTPN9, RAP2C, SASH1, AP1S3, NACA2, FAM78A, CEP126, NDUFB5, RSF1, SOX9, CERS6, SYT4, FMNL3, ZNF207, MOB4, MAFK, HSPE1-MOB4, RFX3, FAM76B, POLR3K, POGK, GABBR2, COL12A1, TSHZ3, MRGBP, TMEM170B, PCGF5, SLC7A11, ZBTB5, EMP1, PITPNB, DNMT3A, MAP3K2, DAG1, SORCS3, ARHGAP18, ANKRD11, ZDHHC21, PSMA5, HEY2, MED13, CREB1, XIRP2, ATP5MC2, FAM222A, C11orf87, MAPK1, STMP1, NOVA1, PHF6, OTUD4, KHDRBS2, LAMB4, PSPC1, DMXL2, LMNB1, RBM27, ZBTB34, ATP1B1, CALCRL, VLDLR, KLF6, NEK4, IKZF4, MPP7, C8orf76, CNTN3, TMEM161B, C8orf44-SGK3, RIMBP2, MAGI2, TET2, MAP3K4, RGL1, ARID2, ATP11B, KCNA1, AJAP1, ERO1B, GSK3B, FUCA2, KLF2, SALL1, ITGA8, LRRC4, PLEKHG1, PIP5K1C, MYO1E, KCNA5, FAT3, MRPL42, USP47, FAM222B, ITGA2, ZC3H11A, IKZF2, FAM177A1, IQSEC1, TEAD3, NRK, STC1, RBM25, SOCS2, PTGS2, CHST12, POU2F1, ZNRF2, PRICKLE1, PCDH7, ARID4B, VSX1, SSBP2, TGIF1, CRISPLD1, PDS5B, FBXW11, ACVR2B, FNDC3A, ZNF451, ATOSA, GLCCI1, BICRA, BDP1, ATXN1L, MAP3K9, NUP42, CEP55, SLC20A2, RNF217, SGK1, RAB1A, SPIRE1, MTMR2, EYA1, TNRC6B, TNRC18, GPATCH2, SPG11
